Paper: PMC12345045
Source: Rummagene, which extracts columns of genes from supplementary tables. Genes are given as human symbols even where the study used another organism, and not in the table's order.

Column: 13098_2025_1902_MOESM1_ESM.docx-0-Gene_name
Genes (6): SLC7A7 ACSL4 COL1A1 SLC17A9 GPX4 SLC7A11
